Gene lists read by software from the paper's tables and supplementary files (Rummagene). Names were converted to human gene symbols, whatever the organism studied; row order is not kept.

Genes (6): ARNT FLT1 FOXO3 KDR MAP2K7 NT5C2
Column: 1753-6561-5-S9-S27.nxml--Q1

Genes (7): BCHE LPL PDGFD RARB SIRT1 TXNL1 VLDLR
Column: 1753-6561-5-S9-S27.nxml--Q2

Genes (7): ADCY5 CCNT1 FLT1 HOXD11 OR8D4 PTK7 TFDP1
Column: 1753-6561-5-S9-S27.nxml--Disease

Paper: PMC3287862
